Gene lists read by software from the paper's tables and supplementary files (Rummagene). Names were converted to human gene symbols, whatever the organism studied; row order is not kept.

Genes (10): TLR4, TLR7, TLR9, TLR5, TLR1, TLR10, TLR3, TLR2, TLR8, TLR6
Column: medi-102-e34954-s001.docx-0-Unnamed_0

Paper: PMC10519552
